Gene lists read by software from the paper's tables and supplementary files (Rummagene). Names were converted to human gene symbols, whatever the organism studied; row order is not kept.

Genes (35): AR, ATG5, ATG7, AURKA, BECN1, CDC42, CDH1, CTNNA1, CTTN, CXCL8, CYBB, DIAPH1, EZR, FOXO1, GZMB, KIF2C, LAMP1, LPAR2, MAP1LC3A, MCOLN1, MRTFA, MTOR, MTUS2, MYH14, PCK2, PIKFYVE, PTK2, RHOA, RND3, RNF146, ROCK1, RUBCN, TNFSF10, TP53, UVRAG
Column: 10238_2025_1580_MOESM2_ESM.docx-0-Gene_Symbol

Paper: PMC11821697
